Source: Rummagene, which extracts columns of genes from supplementary tables. Genes are given as human symbols even where the study used another organism, and not in the table's order.

Genes (5): AKT1 ESR1 FGFR3 MMP9 VEGFA
Column: cimb-46-00424.nxml-Table_4-Target_Symbol

Genes (5): ATP6V1C2 CDCA8 E2F8 IQGAP3 PRDX4
Column: cimb-46-00424.nxml-Table_5-Feature

Paper: PMC11275280
